Paper: PMC9308931
Source: Rummagene, which extracts columns of genes from supplementary tables. Genes are given as human symbols even where the study used another organism, and not in the table's order.

Column: 13071_2022_Article_5378.nxml--Gene_symbol
Caption: Toll-like receptor (TLR) signaling pathway, JAK-STAT signaling pathway, T cell receptor signaling pathway and PI**3**  Partial list of differentially expressed genes in Toxoplasma gondii-infected masked civet brainCCL8CCL23TLR1TLR4CCL5CASP8NOS2STAT1ROS1NOS1
Genes (10): ROS1 CASP8 NOS2 CCL8 STAT1 TLR4 CCL23 NOS1 CCL5 TLR1
